Paper: PMC12686416
Gene lists read by software from the paper's tables and supplementary files (Rummagene). Names were converted to human gene symbols, whatever the organism studied; row order is not kept.

Column: 12276_2025_1578_MOESM1_ESM.pdf-0-target_gene_for_knockdown
Genes (41): BRINP1, SETD2, DHX8, KAT2B, DHX35, HDAC4, PPIH, PRMT1, EED, HNRNPA2B1, HNRNPU, RPS6KA5, DHX15, YBX1, ALYREF, CTCF, SNRNP35, CLK4, RBM17, PPM1G, EP300, CHERP, DDX17, KAT2A, SRSF3, RBM39, PTBP1, ADARB1, THOC6, HDAC3, U2SURP, KDM1A, MOV10, MECP2, BMI1, PRPF40A, BRD4, BCAS2, DDX3X, RBM25, U2AF1

Column: 12276_2025_1578_MOESM1_ESM.pdf-1-PDCD7
Genes (41): HNRNPM, CTNNBL1, DEK, DDX46, RALY, MTREX, SPEN, FUS, CBX3, HNRNPH3, KAT5, DHX9, NUDT21, SETD1A, HSPA1A, CHD1, TRA2B, DNMT1, ZNF326, HSPA8, SRPK1, HNRNPA1, HNRNPUL1, EXOSC4, IGF2BP3, DHX33, RECQL5, MATR3, METTL14, PPIG, FAM50A, PABPN1, FRG1, DIS3, DDX10, SNRNP48, TAF15, PRMT5, DDX5, CPSF6, U2AF2

Column: 12276_2025_1578_MOESM1_ESM.pdf-2-HNRNPH1
Genes (40): ILF3, ASH2L, RBM8A, LPAR1, SRSF7, HNRNPA0, ISY1, EHMT2, HMGA1, DDX52, SRSF4, SNRNP40, SYF2, EWSR1, WTAP, WBP11, TIA1, PPWD1, THOC5, HFM1, RBM15, THOC1, KHDRBS1, PQBP1, DDX11, TCERG1L, ZCRB1, PABPC1, TCERG1, SYNCRIP, DHX30, SRSF2, PPIE, NCBP2, CDK12, ZNF207, ELAVL1, THOC2, ASCL1, HSPA5

Column: 12276_2025_1578_MOESM1_ESM.pdf-3-CCDC12
Genes (41): HNRNPA3, CWC27, CPSF2, SRRM1, HDAC2, ZRSR2, SF3B6, DICER1, SRSF9, SF3B2, BUD31, SNIP1, RBM6, CARM1, DDX41, SRSF6, RBMX2, HNRNPF, TDRD9, CDC40, RNPC3, MORF4L1, HNRNPH2, BUD13, PLRG1, SRRM3, SLU7, ACIN1, PRPF4, PHC1, CACTIN, MBD2, LSM7, DHX16, MAGOH, EZH2, DDX28, SNRNP70, WBP4, NAB2, THOC3

Column: 12276_2025_1578_MOESM1_ESM.pdf-4-DDX24
Genes (37): CRNKL1, PRPF39, MFAP1, HNRNPDL, C9orf78, THRAP3, SNRNP27, NOSIP, AQR, STEEP1, FAM50B, RBM5, YBX3, FAM32A, FUBP3, PRPF31, PPIL3, PPIL2, SRRM2, CDC5L, EIF4A3, SART1, DDX39B, HDAC1, CDK10, BAZ1B, SF1, LENG1, HNRNPD, PRPF19, SNRNP25, CLK1, SNRPB2, LUC7L3, NCBP1, SIRT1, SRSF5

Column: 12276_2025_1578_MOESM1_ESM.pdf-5-PHC2
Genes (36): RNPS1, DIS3L, PRP4K, CWC15, DDX23, SNRPC, TET1, LSM3, SMARCA4, NONO, SRSF11, HNRNPC, CLK2, FTO, SNU13, DDX31, AGO2, PRPF18, LSM6, KDM4B, ESS2, CIRBP, KIN, RBM10, DHX38, CLK3, USP39, BUB3, HNRNPLL, HNRNPR, METTL3, HNRNPUL2, TRIR, ESRP2, NSRP1, SRSF1

Column: 12276_2025_1578_MOESM1_ESM.pdf-6-SNW1
Genes (38): SNRPA1, PRPF6, HTATSF1, CD2BP2, CFAP20, PRPF3, ADAR, THOC7, WDR83, LSM2, RBM22, DHX57, SF3A3, DNAJC8, DBR1, YTHDC1, HNRNPK, SNRPA, PUF60, ILF2, HDAC6, SF3A2, ALKBH5, SNRPE, HNRNPCL1, SF3A1, TFIP11, ZMAT5, ESRP1, HNRNPAB, SFPQ, ZNF830, HNRNPL, TXNL4A, TIAL1, CCAR1, DHX32, SNRNP200

Column: 12276_2025_1578_MOESM1_ESM.pdf-7-SUV39H1
Genes (15): SNRPB, VIRMA, SMARCA2, SMNDC1, EFTUD2, RBFOX2, PAXBP1, SF3B4, SNRPF, SNRPG, SNRPD2, LSM4, SF3B3, SNRPD3, SNRPD1
